Gene lists read by software from the paper's tables and supplementary files (Rummagene). Names were converted to human gene symbols, whatever the organism studied; row order is not kept.

Genes (889): AARS1, ABCA2, ABCD3, ABCE1, ABL2, ACAP1, ADAM21, ADCY6, ADGRA3, ADM, ADPRM, ADRB2, AGAP4, AGAP9, AGFG2, AGPAT4, AHR, AKAP17A, ALKBH8, AMD1, AMER1, ANGPTL4, ANKHD1, ANKRD33B, ANKRD36, ANKRD37, APMAP, APOBEC3D, ARB2A, ARC, AREG, ARG2, ARHGAP11B, ARHGEF5, ARID4A, ARID5A, ARID5B, ARL14, ARL4A, ARL4C, ARL6IP5, ARRDC3, ARRDC4, ARTN, ASAH1, ASPNAT, ATF2, ATF3, ATF5, ATF7IP2, ATG12, ATOSA, ATOSB, ATP13A2, ATP1B1, ATP6V0A1, ATP6V0E1, ATP6V1C2, ATPSCKMT, ATXN7, ATXN7L1, AVPI1, AZIN1, B4GALT5, B4GAT1, BAMBI, BBC3, BBOF1, BCL10, BCL3, BCL6, BCO2, BCOR, BDNF, BHLHE40, BIRC3, BLOC1S1, BRD2, BRI3BP, BTBD19, BTD, BTG1, BTG2, BTN2A1, BTN3A2, C10orf95, C19orf44, C1GALT1C1, C1orf116, C3orf80, C5AR1, C6orf132, C6orf141, CA5B, CABLES1, CACHD1, CACNB1, CALR, CAMTA1, CAPN3, CASP4, CASP9, CASTOR2, CASZ1, CBFA2T2, CBLB, CBX4, CBX6, CBX8, CCDC150, CCDC157, CCDC174, CCDC30, CCDC66, CCDC71L, CCDC85C, CCDC9, CCL20, CCL5, CCN1, CCN2, CCNB1IP1, CCNG2, CCNL1, CCNO, CCNP, CD55, CD59, CD69, CD83, CDC14A, CDC42EP4, CDH1, CDK20, CDK2AP2, CDK5R1, CDKN1B, CDKN2AIP, CDKN2B, CEBPB, CEBPD, CEP295, CEP57, CEP85L, CFAP184, CFAP69, CFB, CGN, CHAC1, CHD2, CHMP1B, CHST14, CHST4, CIMAP1B, CINP, CISH, CITED2, CLBA1, CLCN6, CLDN4, CLP1, CNN1, CNOT3, COL12A1, COL18A1, COL1A1, CORO6, COX16, CPEB2, CPVL, CREB5, CRELD1, CRELD2, CREM, CRISPLD2, CRY2, CSF1, CSRNP1, CTAGE15, CTAGE4, CTH, CTHRC1, CUL3, CWC25, CXCL1, CXCL2, CXCL3, CXCL8, CYP24A1, DAGLB, DCLRE1C, DCUN1D3, DDIT3, DDIT4, DEGS1, DENND3, DERL2, DGAT2, DKK1, DLG4, DLL4, DMWD, DNAAF8, DNAH5, DNAI3, DNAJB11, DNAJB4, DNAJB5, DNAJB9, DNAJC27, DNAJC3, DOLK, DOP1A, DRC10, DUSP1, DUSP10, DUSP16, DUSP2, DUSP4, DUSP5, DUSP8, DXO, DYNC2I1, DYRK1A, E2F7, EDEM1, EDN1, EFNA1, EFNB2, EGR1, EGR2, EGR3, EGR4, EIF2AK3, EIF4A2, EIF5A2, ELF3, ELL2, EMP1, ENTPD7, EPC1, EPHA4, EPHB3, EREG, ERF, ERN1, ERO1B, ERRFI1, ETS2, EXPH5, FAABTP, FAM111B, FAM13B, FAM161B, FAM167A, FAM174A, FAM193A, FAM217B, FAM227A, FAM241A, FAM24B, FAM53C, FAM78A, FAM86B1, FBN2, FBXO3, FBXO34, FEM1C, FGFBP1, FICD, FITM2, FOS, FOSB, FOSL1, FOSL2, FOXA1, FOXC1, FOXJ1, FOXO1, FOXO6, FSD1L, FSIP1, FUT4, GAB2, GABARAPL1, GABRQ, GADD45A, GADD45B, GADD45G, GAREM1, GATA6, GCC1, GCNA, GDF11, GEM, GEMIN4, GEMIN6, GET1, GIPR, GLT8D2, GNB3, GOLGB1, GOLIM4, GORAB, GPATCH2, GPC1, GPC2, GPR157, GPR158, GPR3, GPRC5A, GPX8, GTF2IRD1, GZF1, H2AC25, H2AC6, H2BC26, H3-3A, H3C6, H4C14, HAS3, HECA, HERPUD1, HIVEP1, HIVEP2, HMGCR, HMGCS1, HOXA7, HOXC13, HPS6, HRH1, HROB, HSD17B7, HSH2D, HSP90B1, HSPA1A, HSPA1B, HSPA5, HSPB8, HTR1B, HYOU1, ID3, IDI1, IER2, IER3, IFRD1, IGFL1, IGSF9B, IL11, IL1RAP, IL1RAPL1, IL20RA, IL21R, IL23A, ING1, INHBA, INSIG1, INTS1, IQCB1, IQCJ-SCHIP1, IRAK2, IRF1, IRF2BP2, IRGQ, IRS2, ISG15, ISL2, ITGB8, ITPKC, ITPRIP, ITPRIPL2, JAG1, JUN, JUNB, JUND, KCTD11, KDM6A, KDM6B, KIAA0513, KIAA0753, KIAA0825, KIAA1549, KIF24, KIF27, KLF10, KLF15, KLF2, KLF4, KLF5, KLF6, KMT5C, KRT23, KRT6B, KRT7, KRT80, KRTAP2-3, KRTAP4-11, KRTAP4-12, KRTAP4-7, KRTAP4-9, LAMB3, LBH, LBHD1, LBR, LCA5, LCN12, LDLR, LENG9, LGALSL, LHFPL2, LIAT1, LIF, LIPG, LMBRD2, LMCD1, LMNA, LMTK1, LOC102724250, LOC102724428, LPIN1, LPXN, LRATD2, LRFN1, LRRC37A2, LRRC56, LRRN2, LTN1, LURAP1L, LYG1, LYSMD3, MAFF, MAGEE1, MAK, MANF, MAP1A, MAP2K3, MAP3K14, MAP3K8, MAP6D1, MAPRE2, MARCKS, MAST1, MAST4, MAT2A, MBD4, MCL1, MEGF8, MFNG, MID1IP1, MIDEAS, MIDN, MINAR1, MINDY4, MIS12, MLH1, MLLT10, MN1, MOK, MRFAP1L1, MSANTD4, MSH3, MSMO1, MSX1, MSX2, MT1X, MTMR4, MVK, MXD1, MYADM, MYH9, MYSM1, NAA80, NAB2, NAGS, NAMPT, NANOS1, NAPSA, NBPF10, NBPF11, NCEH1, NCOR1, NDEL1, NEDD4L, NEDD9, NEU1, NF1, NFATC1, NFATC2, NFIL3, NFKB1, NFKB2, NFKBIA, NFKBID, NFKBIE, NFKBIL1, NFKBIZ, NFXL1, NHSL1, NIBAN2, NIP7, NKX6-1, NOCT, NOG, NOL4L, NOS1AP, NOTCH2NLC, NOTCH3, NOTCH4, NR2F2, NR4A1, NR4A2, NR4A3, NRIP1, NSDHL, NT5DC2, NUAK2, NYAP1, OASL, ODAD1, ODAD4, OSCP1, OSER1, OSR2, P3H4, PABIR3, PARP6, PBX4, PCNX2, PCYOX1, PCYOX1L, PDE4B, PDIA4, PDK4, PDLIM3, PEAR1, PER1, PER2, PHF14, PHLDA1, PI4K2A, PIGA, PIM2, PIN4, PIP5K1C, PISD, PJA2, PLAGL2, PLAU, PLAUR, PLEC, PLEKHA5, PLEKHA6, PLEKHF2, PLK2, PLK3, PLPP1, PLPP3, PMAIP1, PMS2, PNPLA6, PNPLA8, PNRC1, PNRC2, POLM, POLR1G, POLR2B, POMGNT2, POU6F1, PPM1K, PPP1R15A, PPP1R3B, PRDX1, PRELID3A, PRH1, PRICKLE3, PRMT9, PROSER3, PRR3, PRSS23, PRSS53, PSMD12, PTBP2, PTGER4, PTGS2, PTK7, PTP4A1, PTPRB, PTPRH, PUDP, PWWP2A, PWWP3B, RAB33B, RAB36, RAB3A, RABGGTB, RAD52, RAD9A, RADIL, RAET1L, RAP2B, RASGEF1B, RASSF1, RC3H1, RCAN1, REL, RELB, RFX1, RFX2, RGCC, RGS2, RHOB, RHOU, RIBC2, RIMKLB, RIMS3, RIPK4, RLF, RND1, RND3, RNF122, RNF144B, RNF19B, RNF223, RP1L1, RPA1, RPL7L1, RPS6KA4, RRP12, RSRC2, RUNDC1, S100A10, S100A3, SAT1, SBF1, SC5D, SCAF8, SCG2, SCHIP1, SCRIB, SCYL3, SDC4, SDF2L1, SEL1L, SELENOK, SEMA7A, SERPINB1, SERPINB9, SERTAD3, SETD4, SETX, SFR1, SGK1, SGMS1, SHC4, SIK1, SIK2, SIK3, SIRAL2, SIRT1, SIX3, SIX4, SKIL, SLC16A10, SLC16A9, SLC17A7, SLC25A25, SLC26A2, SLC29A2, SLC2A1, SLC30A1, SLC31A2, SLC36A1, SLC38A2, SLC38A6, SLC39A14, SLC61A1, SLC7A5, SMAD6, SMAP1, SMIM30, SNAI1, SNN, SNX33, SOCS1, SOCS3, SOCS6, SOWAHB, SOWAHC, SOWAHD, SOX7, SPATA2L, SPC25, SPEN, SPRY2, SPSB2, SQLE, SRF, SRGAP2B, SRSF1, ST3GAL1, ST3GAL3, STARD4, STC2, STOX2, STX11, STX1A, STYK1, SUMF1, SUN2, SYBU, SYNE1, SYNGAP1, SYVN1, TAF1D, TBCEL-TECTA, TBCK, TBX18, TBX19, TBX3, TCAF2, TCEANC, TECTA, TEFM, TENT5A, TENT5B, TES, TEX14, TEX19, TFB2M, TFE3, TGFBR2, TGIF2, TGM1, TGOLN2, THAP9, THBS1, TIAM2, TICAM1, TIFA, TIMM21, TIMM23B, TIPARP, TLCD3A, TLCD5, TLR3, TLR6, TM4SF1, TM9SF2, TMC5, TMED7, TMED7-TICAM2, TMEM125, TMEM158, TMEM165, TMEM168, TMEM198, TMEM200B, TMEM231, TMEM50B, TMEM51, TMEM64, TMEM88, TNF, TNFAIP3, TNFRSF10D, TNFRSF9, TNFSF18, TNFSF9, TOB1, TOGARAM1, TP53INP2, TPPP, TPRG1L, TRAF1, TRIB1, TRIM16, TRIM39, TRIML2, TRMT10C, TSC22D1, TSC22D2, TSC22D3, TSKU, TSPYL2, TUBA1A, TUBB, TUBB3, TUBB6, TUFT1, TXNDC11, TYW1B, U2AF1L4, UBC, UBXN11, UGCG, UGDH, UGT8, ULBP1, ULK4, UNC119B, UPP1, USP2, USP43, USP53, UTP11, UVRAG, UXS1, VANGL1, VCPKMT, VEGFA, VPS37D, VWDE, WASHC1, WDCP, WDR19, WEE1, WHR1, WNT10A, WNT16, WNT9A, WWC2, XBP1, XYLT2, YJU2B, YPEL2, YPEL5, ZBTB10, ZBTB21, ZBTB34, ZBTB35, ZBTB43, ZBTB48, ZBTB49, ZBTB5, ZC2HC1C, ZC3H12A, ZC3HAV1, ZC3HAV1L, ZCCHC8, ZFAND2A, ZFAND5, ZFAT, ZFP36, ZFP36L1, ZFP36L2, ZFPM1, ZHX2, ZMYM2, ZMYM5, ZNF133, ZNF14, ZNF165, ZNF19, ZNF217, ZNF267, ZNF324, ZNF337, ZNF34, ZNF367, ZNF431, ZNF44, ZNF441, ZNF460, ZNF473, ZNF487, ZNF493, ZNF497, ZNF543, ZNF547, ZNF548, ZNF555, ZNF561, ZNF564, ZNF572, ZNF620, ZNF627, ZNF641, ZNF658, ZNF672, ZNF675, ZNF700, ZNF711, ZNF75D, ZNF77, ZNF783, ZNF79, ZRANB3, ZSCAN21, ZSCAN22
Column: 41598_2024_74391_MOESM4_ESM.xlsx-B_ATF4-def_Tg_2_vs_DMSO_2-Unnamed_2

Genes (182): AARS1, ABCC3, ACAD11, ACP7, ADM2, AHNAK2, ALAS1, ANGPTL4, ANKRD24, AREG, ARID5B, ARRDC3, ARSG, ARTN, ASNS, ATF4, AVPI1, AXIN2, BBS10, BTC, C1GALT1C1, C1orf116, C6orf141, CA5B, CARS1, CBLC, CCNB1IP1, CD22, CD55, CEBPG, CHAC1, CMIP, COL4A6, CREB3L2, CTTNBP2, CXCL1, CXCL3, CXCL8, CYP1A1, CYP27B1, DDIT3, DDIT4, DET1, DOHH, DUS4L, DUSP28, DUSP4, EFNA2, EGR1, EREG, ERMAP, F3, FAM222A, FAM241A, FAM86B1, FGFBP1, FGFR2, FGFR3, FHL2, FOSL1, GADD45A, GATM, GCOM1, GDF15, GGACT, GLIPR1, GPCPD1, GPRC5A, GPRC5B, GRAMD1B, HSPA8, HSPG2, HYI, IER3, IFRD1, IGDCC4, IGSF3, JDP2, JMJD4, JRKL, KCNQ4, KCNS3, KLF4, KRCC1, KRT23, KRT7, KRT80, KRT81, L3MBTL3, LAMA2, LENG9, LGR4, LMBRD2, LRATD2, LRRC37A3, LURAP1L, MCOLN2, MEIOSIN, MEX3B, MLH1, MLLT3, MT1E, MT1F, MT1X, MT2A, MUTYH, MYH9, MYZAP, NFIL3, NHS, NKX6-1, NOTCH2NLC, NOVA2, NPAS2, NR1D1, NUAK2, OBSCN, PAQR8, PAX8, PBX3, PCK2, PCLO, PEAR1, PGF, PLAU, PLEKHH2, PLEKHO1, PPM1H, PPP1R15A, PSD4, PTP4A3, R3HDM2, RBM24, RGL1, RHOF, RP1L1, RREB1, SCD5, SCG2, SDCBP2, SDSL, SEPSECS, SERF1B, SERPINE1, SESN2, SH2D2A, SLC16A6, SLC1A3, SLC30A1, SLC36A1, SLC39A10, SLC6A9, SLC7A1, SLC7A11, SMIM45, SSTR5, ST3GAL3, STC2, STXBP4, SYNPO, TIMM23B, TIPARP, TMEM116, TMSB15A, TNNI1, TPST2, TRIB3, TSC22D3, ULBP1, UPP1, VEGFA, VGF, XBP1, ZC3H12A, ZC3H6, ZCCHC24, ZNF408, ZNF596, ZNF783, ZNF827, ZRANB3, ZSCAN12
Column: 41598_2024_74391_MOESM4_ESM.xlsx-D_ATF4-def_IGG_8_vs_DMSO_8-Supplementary_Table_4D_DEGs_in_ATF4-def_cells_comparing_IGG_to_DMSO; 41598_2024_74391_MOESM4_ESM.xlsx-D_ATF4-def_IGG_8_vs_DMSO_8-Unnamed_1

Genes (183): AARS1, ABCC3, ACAD11, ACP7, ADM2, AHNAK2, ALAS1, ANGPTL4, ANKRD24, AREG, ARID5B, ARRDC3, ARSG, ARTN, ASNS, ATF4, AVPI1, AXIN2, BBS10, BTC, C1GALT1C1, C1orf116, C6orf141, CA5B, CARS1, CBLC, CCNB1IP1, CD22, CD55, CEBPG, CHAC1, CMIP, COL4A6, CREB3L2, CTTNBP2, CXCL1, CXCL3, CXCL8, CYP1A1, CYP27B1, DDIT3, DDIT4, DET1, DOHH, DUS4L, DUSP28, DUSP4, EFNA2, EGR1, EREG, ERMAP, F3, FAM222A, FAM241A, FAM86B1, FGFBP1, FGFR2, FGFR3, FHL2, FOSL1, GADD45A, GATM, GCOM1, GDF15, GGACT, GLIPR1, GPCPD1, GPRC5A, GPRC5B, GRAMD1B, HSPA8, HSPG2, HYI, IER3, IFRD1, IGDCC4, IGSF3, JDP2, JMJD4, JRKL, KCNQ4, KCNS3, KLF4, KRCC1, KRT23, KRT7, KRT80, KRT81, L3MBTL3, LAMA2, LENG9, LGR4, LMBRD2, LRATD2, LRRC37A3, LURAP1L, MCOLN2, MEIOSIN, MEX3B, MLH1, MLLT3, MT1E, MT1F, MT1X, MT2A, MUTYH, MYH9, MYZAP, NFIL3, NHS, NKX6-1, NOTCH2NLC, NOVA2, NPAS2, NR1D1, NUAK2, OBSCN, PAQR8, PAX8, PBX3, PCK2, PCLO, PEAR1, PGF, PLAU, PLEKHH2, PLEKHO1, PPM1H, PPP1R15A, PSD4, PTP4A3, R3HDM2, RBM24, RGL1, RHOF, RP1L1, RREB1, SCD5, SCG2, SDCBP2, SDSL, SEPSECS, SERF1A, SERF1B, SERPINE1, SESN2, SH2D2A, SLC16A6, SLC1A3, SLC30A1, SLC36A1, SLC39A10, SLC6A9, SLC7A1, SLC7A11, SMIM45, SSTR5, ST3GAL3, STC2, STXBP4, SYNPO, TIMM23B, TIPARP, TMEM116, TMSB15A, TNNI1, TPST2, TRIB3, TSC22D3, ULBP1, UPP1, VEGFA, VGF, XBP1, ZC3H12A, ZC3H6, ZCCHC24, ZNF408, ZNF596, ZNF783, ZNF827, ZRANB3, ZSCAN12
Column: 41598_2024_74391_MOESM4_ESM.xlsx-D_ATF4-def_IGG_8_vs_DMSO_8-Unnamed_2

Paper: PMC11447041 (part 5 of 5)
